Paper: PMC3807802
Source: Rummagene, which extracts columns of genes from supplementary tables. Genes are given as human symbols even where the study used another organism, and not in the table's order.

Column: v1.xml-Table_1-Symbol
Genes (20): SENP2, ABCC5, DCUN1D1, EIF2B5, PIGX, NDUFB5, ATP11B, ACTL6A, FXR1, DLG1, MFN1, PRKCI, LSG1, PIK3CA, NCBP2, SENP5, PSMD2, ZNF639, UBXN7, DVL3
